Paper: PMC6329663
Source: Rummagene, which extracts columns of genes from supplementary tables. Genes are given as human symbols even where the study used another organism, and not in the table's order.

Column: v1.xml-Table_1-Gene
Genes (10): CYBB, IFNGR1, IFNGR2, IKBKG, IL12B, IL12RB1, IRF8, ISG15, STAT1, TYK2
